Paper: PMC6319002
Source: Rummagene, which extracts columns of genes from supplementary tables. Genes are given as human symbols even where the study used another organism, and not in the table's order.

Column: 12864_2018_5386_MOESM1_ESM.xlsx-Table_S1-Unnamed_1
Caption: A genome wide association study (GWAS) was conducted using 23,**1**  Table S1. Expression quantitative trait loci (eQTL) mapped for longissimus dorsi muscle transcripts from the MSUPRP (n = 168). Table S2. Phenotypic QTL identified in the F2 MSUPRP. Table S3. Results of conditional analysis for expression QTL co-localized with phenotypic QTL. Table S4. Pearson correlations of genes associated with the H3GA0052416 marker on SSC15 and protein percent. Table S5. Conditional analysis: PRKAG3 SNP effect on eQTL gene’s expression. Table S6. Comparison of RT-qPCR and RNA-seq CHRNA9 gene expression association with SNP DIAS0000678. Table S7. Summary statistics for phenotypic traits for the MSUPRP and the subsample used in this study. (XLSX 200 kb)
Genes (217): ACACA, ACBD7, ACO1, ADAMTS19, ADAMTS2, ADAMTSL4, AKT3, ANKRD13C, ANKRD33B, ANXA13, AP3D1, APH1A, ARPC2, BFAR, C2CD3, CAMTA2, CASP7, CCDC106, CCDC59, CCDC60, CCDC81, CDK7, CDV3, CENPQ, CEP128, CERS6, CFAP161, CHCHD6, CHRNA9, CISD2, CIT, CLCC1, COG3, COX5B, CPSF7, CTSL, CYP1A1, CYP2B6, DAAM2, DBT, DES, DNAJC11, DNAJC28, DOCK9, DPT, DUSP12, EFNB3, EFTUD2, ELF1, EMC4, EMCN, ERCC6, ETFB, FAM114A2, FAM184B, FBXO31, FBXW7, FGD5, FOXK2, FRMD8, GALNT15, GJA9, GMEB2, GOLGA4, GSR, GTF2IRD1, H2BC15, H3C6, HIF1AN, HPN, HYPK, IGFBP7, ILKAP, ING2, INTS11, ITGBL1, IYD, KCTD4, KLC4, KLHL27, LGALS1, LIMK1, LRRC45, LSG1, LYG2, MAD2L1, MAP4K3, MAT2B, MAX, MCM8, MED28, MED4, METTL21C, MINDY4, MMP24, MRLN, MRPL21, MRPL37, MUSK, MUTYH, MXRA7, MYO9A, NCAM1, NEIL1, NHLRC2, NIPAL2, NLE1, NME2, NOM1, NPNT, NQO1, NUDT16, NUF2, NUFIP1, OAS2, OCA2, OGFOD3, PALMD, PARD3B, PARP4, PFKFB3, PKP2, PLEKHB1, PLXNB1, PNPO, POGLUT1, POLR2B, PON3, PPID, PPP1CB, PRDX3, PRRX1, PSMC1, PTGIR, RAI14, RANBP9, RAPGEF4, RBPJ, RDH16, RHOBTB3, RIPK2, RND3, RPAP3, RPL9, SACM1L, SAMHD1, SDCBP2, SERTM1, SGMS1, SKIC2, SLC12A6, SLC25A24, SLC25A39, SLC26A7, SLC29A1, SLC38A4, SLC46A2, SLC49A3, SLC4A11, SMC2, SMCO1, SMYD5, SNCG, SPECC1, SRSF4, SSX2IP, SUCLG2, SYT7, SZT2, TAF1D, TAOK3, TATDN3, TBCD, TDP2, TDRD7, TEAD2, TEX9, TGFB3, THBS2, TIMELESS, TMEM167B, TMEM222, TMEM69, TNNI1, TOR1A, TOR1AIP1, TOX4, TRAP1, TST, TXNL1, TYR, UBE2V2, UCP3, UQCRC2, USH1C, USP1, VDR, WDFY2, WDR91, WDR97, WRN, WSB2, WTAP, XPO5, YWHAB, ZBTB40, ZC3H8, ZDHHC7, ZDHHC8, ZFAND3, ZNF319, ZNF397, ZNF410, ZNF662, ZNF672, ZSCAN16, ZWILCH

Column: 12864_2018_5386_MOESM1_ESM.xlsx-Table_S3-Unnamed_1
Genes (38): CCDC106, CCDC60, CENPQ, CEP128, CERS6, CFAP161, CHRNA9, CIT, CYP1A1, CYP2B6, DES, DNAJC11, DPT, DUSP12, FAM114A2, FRMD8, GSR, HPN, ILKAP, ING2, MRLN, NQO1, NUF2, OCA2, PARD3B, PARP4, PFKFB3, PKP2, RAI14, RAPGEF4, SLC25A39, SSX2IP, SUCLG2, TEX9, TGFB3, TOR1A, WRN, ZNF397

Column: 12864_2018_5386_MOESM1_ESM.xlsx-Table_S4-Unnamed_1
Genes (7): CHRNA9, MRLN, NQO1, PFKFB3, PKP2, SUCLG2, TEX9

Column: 12864_2018_5386_MOESM1_ESM.xlsx-Table_S5-Unnamed_1
Genes (242): ACACA, ACBD7, ACO1, ADAMTS19, ADAMTS2, ADAMTSL4, ADGRE1, ANKRD13C, ANKRD33B, ANXA13, AP3D1, APH1A, APMAP, ARNT2, ARPC2, BFAR, C2CD3, CAMK2D, CAMTA2, CASP7, CCDC106, CCDC59, CCDC60, CCDC81, CCDC86, CDC73, CDK7, CDV3, CENPQ, CEP128, CERS6, CFAP161, CFL2, CHCHD6, CHRNA9, CISD2, CIT, CLCA2, COG3, COX5B, CPNE3, CPSF7, CTSL, CUL2, CWF19L1, CYP1A1, CYP2B6, DAAM2, DBT, DCAF11, DES, DHX29, DNAJC11, DOCK9, DPT, DUOX2, DUSP12, EFNB3, EFTUD2, EIF4ENIF1, ELF1, EMC4, EMCN, ESCO2, ETFB, ETFDH, FAM114A2, FAM184B, FBXL17, FBXO31, FBXW7, FGD5, FGF10, FOXJ3, FOXK2, FRMD8, GALNT15, GJA9, GMEB2, GOLGA4, GSR, GTF2IRD1, H2BC15, H3C6, HIF1AN, HPN, HYPK, IGFBP7, ILKAP, ING2, INTS11, IP6K3, ITGAL, ITGBL1, IYD, JAKMIP3, KCTD4, KLC4, KLHL27, LGALS1, LIMK1, LRRC45, LSG1, LYG2, MAP4K3, MAT2B, MAX, MCM8, MED28, MED4, METTL21C, MINDY4, MMP24, MRLN, MRPL21, MRPL37, MUSK, MUTYH, MXRA7, NCAM1, NEDD8, NEIL1, NHLRC2, NIPAL2, NLE1, NME2, NOL7, NPNT, NQO1, NUAK2, NUDT16, NUF2, NUFIP1, OAS2, OGFOD3, OSBPL5, PALMD, PARD3, PARD3B, PARP4, PFKFB3, PKP2, PLEKHB1, PLEKHD1, PLXNB1, PNPO, POGLUT1, POLR2B, PON3, PPFIBP2, PPID, PPP1CB, PRDX3, PRRX1, PSMC1, RAI14, RANBP9, RAPGEF4, RBPJ, RDH16, RHOBTB3, RIPK2, RPAP3, RPL9, SACM1L, SAMHD1, SAP130, SDCBP2, SERTM1, SIGLEC1, SKIC2, SLC12A6, SLC25A24, SLC25A39, SLC26A7, SLC29A1, SLC37A4, SLC38A4, SLC46A2, SMC2, SMIM7, SMYD5, SNCG, SPAST, SPECC1, STON2, SUCLG2, SYT7, SZT2, TAF1D, TAOK3, TARBP1, TATDN3, TBC1D19, TBCD, TDP2, TDRD7, TEAD2, TEX9, TGFB3, THBS2, TIMELESS, TMEM167B, TMEM176B, TMEM222, TMEM69, TMEM70, TNNI1, TOR1A, TOR1AIP1, TOX4, TPR, TRAP1, TRUB1, TST, TXNL1, TYR, UCP3, UQCRC2, USH1C, USP1, VDR, WDFY2, WDR91, WRN, WSB2, WTAP, XPO5, YWHAB, ZBTB40, ZDHHC7, ZDHHC8, ZFAND3, ZFP69B, ZMYM1, ZNF319, ZNF397, ZNF410, ZNF662, ZNF672, ZSCAN16, ZWILCH
